Paper: PMC4477353
Gene lists read by software from the paper's tables and supplementary files (Rummagene). Names were converted to human gene symbols, whatever the organism studied; row order is not kept.

Column: db141709.pdf-1-Gene_symbol
Genes (33): TFEC FAXC B4GALT6 SLC46A1 PLAC8 HAS2 AP1S2 KRT19 IL18R1 FST MTSS1 TMEM71 PDE2A SLC7A8 CLMP MPEG1 ELMOD1 ETS2 NOS3 TMTC2 NBEAL2 ALX1 ARHGEF3 DPYSL4 KLHL6 PREX1 ITM2A GCKR ABI3 GCNT1 GABRE EDA2R SLCO2A1
